Paper: PMC8134313
Source: Rummagene, which extracts columns of genes from supplementary tables. Genes are given as human symbols even where the study used another organism, and not in the table's order.

Column: 418_2020_1957_MOESM4_ESM.docx-0-Unnamed_0
Caption: Supplementary file 4 (DOCX 43 KB)
Genes (5): ABCA1 ABCA5 ABCG1 HMGCR SCARB1

Column: 418_2020_1957_MOESM4_ESM.docx-1-Antibody
Caption: Supplementary file 4 (DOCX 43 KB)
Genes (6): ABCA1 ABCA5 ABCG1 CD200 HMGCR SCARB1
